Paper: PMC10902708
Source: Rummagene, which extracts columns of genes from supplementary tables. Genes are given as human symbols even where the study used another organism, and not in the table's order.

Column: bt-32-2-240.nxml-Table_1-Gene
Genes (7): COL1A1, GAPDH, JUN, MMP10, MMP12, MMP7, MMP9
